Paper: PMC8446438
Source: Rummagene, which extracts columns of genes from supplementary tables. Genes are given as human symbols even where the study used another organism, and not in the table's order.

Column: fbioe-09-731247.nxml--Changed
Caption: all evolved strains have the ribosome mutation-related genes and this gene was listed in **Table 1**  The ribosome mutation-related genes of evolved strainsACTTGCGCGTAAGCACT
Genes (6): ASAH1 CTSG MPG TBXT TG UGT8
